Gene lists read by software from the paper's tables and supplementary files (Rummagene). Names were converted to human gene symbols, whatever the organism studied; row order is not kept.

Genes (337): ABCC11 ACER2 ACKR4 ADAMTS1 ADAMTS4 ADGRE3 ADGRG7 ADORA2B ADRA2A ADSS1 ALDH1A1 ALDH1B1 ALDH3B1 ALOX5 AMER1 ANGPTL4 ANKRD6 ANTXR1 ANXA13 APOE APOLD1 AQP8 ARFGEF3 ARFRP1 ARRDC2 ASPH ATP8A2 AVL9 BAAT BAIAP3 BAZ2B BHMT2 BMP2 BPNT2 BTBD8 CA3 CA4 CA7 CACNA1G CAPN9 CCDC3 CCL26 CCN5 CCR6 CD109 CD320 CDHR2 CEACAM18 CERS4 CERS6 CES1 CHL1 CIDEC CIMAP2 CLCA1 CLCN5 CLDN4 CLIC6 CMTM4 CNPPD1 COL19A1 COL6A5 COL6A6 COMMD5 COMTD1 CPA3 CPEB4 CPXM1 CPXM2 CRACR2A CREB3L3 CSF2 CUBN CXCL8 CYBRD1 CYP4F3 CYP7B1 DAPL1 DDHD1 DDIT3 DDR2 DEGS1 DENND4C DLC1 DMXL2 DOC2A DOP1B DPEP1 DPM3 DRC12 DUOX2 DUOXA2 DUSP7 DYRK2 EDN1 EDN2 ELAPOR1 ELOVL5 ENPP1 ENPP3 ENTREP1 EPB41L3 EPHB3 F3 FABP2 FABP6 FBLN1 FBLN7 FBXL5 FER1L6 FETUB FGD6 FGFR2 FHAD1 FLCN FLVCR2 FMN1 FREM2 FRMD3 FRY FSTL1 GALNT5 GAN GCNT3 GEM GFPT1 GGCX GIMAP7 GIP GLTPD2 GNE GNMT GPD1L GPR39 GPRC5A GREM1 GRN GXYLT1 GZMK H1-6 H2BC18 HEPACAM2 HHIP HIVEP3 HMOX2 HR HTR4 IDO1 IFIT1 IFIT2 IGFBP3 IGFBP6 IL16 IP6K2 IRAK3 IRF6 IRF9 ISG15 ISG20 ITGB3 ITIH5 ITPR2 KAZALD1 KAZN KCNJ1 KIAA0825 KYNU LAMA1 LAMC2 LCOR LGALS3 LIPA LMBRD2 LRP3 LRRC58 LURAP1 LY6E LYVE1 MAFF MAN1A2 MAPK8IP3 MARCKSL1 MBOAT2 MDGA1 MED11 MED13 METTL27 MFAP5 MGAM MGAM2 MGLL MLIP MMP12 MMP9 MOB1B MPIG6B MRPL36 MRPL41 MRPS26 MS4A2 MTTP MYH10 MYH15 MYO6 MYOF NAPSA NBEAL1 NET1 NFKBIA NFKBIB NIBAN1 NOX1 NPTX1 NR4A2 NRBF2 NTS OASL ODF2L OLIG3 OSBPL5 OTC PADI3 PAX5 PC PDE5A PDK4 PEMT PGAP1 PHLDB3 PINLYP PKIB PLA2G12B PLCB1 PLOD2 PMM1 PNLIPRP2 POSTN PPFIBP1 PPP1R13L PRDX6 PRELP PREX2 PRKAA2 PRPH PRR33 PSTPIP1 PTBP3 PTGFR RAB11FIP2 RAB27A RAB27B RAB8B RASAL3 RASEF RASSF9 RELN RFX2 RGS16 RGS2 RHOC ROS1 RPS15 RSPO2 RSPO3 RYR2 S100A12 S100A16 S100A6 SACK1B SAT1 SELENBP1 SEMA3C SERPINB11 SERTAD1 SFRP2 SFTPD SGK1 SGMS2 SH2D3C SI SIRT6 SLC25A34 SLC25A42 SLC25A48 SLC26A3 SLC2A13 SLC2A4RG SLC6A14 SLC7A8 SMIM31 SNAI2 SOX9 SPHK1 SPINK4 SPP2 SQLE STOML1 STON2 STX17 SULF2 TCIM TCN1 TEAD1 TFF1 TFPI TFRC TGM3 THRB TINAGL1 TIPARP TM4SF20 TMEM140 TMEM163 TMEM205 TMEM270 TMLHE TNFRSF1B TNIK TRANK1 TSPAN13 TSPO TST TTLL7 TUBAL3 TUBB4A TWNK USF3 VASN VPREB1 WDR44 WFDC2 WWC2 XRCC1 ZBTB12 ZNF423 ZNF518B ZNF804B
Column: CTM2-12-e1047-s001.xlsx-Colon_Post_Versus_Pre-Gene
Caption: for the metabolic effects induced by KDs (full sequencing raw data available in Data **S1**)  Supporting Information  Click here for additional data file

Genes (142): A4GALT ABTB3 ACKR1 ADAMTS5 ADGRA2 ADRA1B AHDC1 ARHGAP23 AZGP1 BAHD1 BBOF1 BEAN1 BGN BICD1 BLVRB BTG2 C8G CA12 CBX4 CCDC106 CCDC172 CCL5 CCL8 CCN1 CD109 CDH22 CDHR1 CDK15 CH25H CHL1 CHRNA6 CHST1 CHST2 CIMIP2A COCH COL13A1 COL27A1 COL9A2 CPA3 CPS1 CPXM1 CRTAM CSF1 CSF2 CTSD CYP4F8 CYP7B1 DNAH17 DUOX2 ECT2 EGR1 ELN ENC1 ENTPD8 ESCO2 F13A1 FAM43A FBLN2 FGF18 FMO2 FOS G6PC1 GABRA4 GCA GDF15 GRIK4 HELZ2 HK2 HOXA5 HOXA6 HOXA7 HOXA9 HOXD3 HSPA12B ID3 IER2 IGSF9 INHBB JDP2 JUNB KCNE4 KIF12 KYAT3 KYNU LINGO4 LMF1 LRPPRC LRRIQ4 MADCAM1 MARCKSL1 MEF2D MLLT3 MMP13 MMP2 MT2A NCKAP5L NETO1 NGFR NMB NMUR2 NOTCH3 NUCB2 ODF2L OPRK1 OXCT1 PDK4 PGAP1 PLA2G7 POLR2A POSTN PPP1R13L PPP1R27 PRR5L PTX3 PYGO2 PYY REG3A RENBP RND1 SCD SDK1 SFN SLC19A1 SLC25A34 SLC2A2 SLC38A3 SPHK1 SPO11 SULT1C2 SULT1C3 TRPC3 TSPO TUBB2A TUBB4A TUBD1 UACA VASN WFDC2 WNT5B ZFP36 ZNF580 ZNF710
Column: CTM2-12-e1047-s001.xlsx-Ileum_Post_Versus_Pre-Gene
Caption: for the metabolic effects induced by KDs (full sequencing raw data available in Data **S1**)  Supporting Information  Click here for additional data file

Paper: PMC9506423
